Paper: PMC11671502
Gene lists read by software from the paper's tables and supplementary files (Rummagene). Names were converted to human gene symbols, whatever the organism studied; row order is not kept.

Column: Table1.xlsx-Table_S2-Unnamed_2
Genes (71): ADA, ARTN, AXIN1, CCL11, CCL13, CCL19, CCL2, CCL20, CCL23, CCL25, CCL28, CCL4, CCL7, CCL8, CD244, CD274, CD40, CD5, CD6, CDCP1, CSF1, CST5, CX3CL1, CXCL1, CXCL10, CXCL11, CXCL5, CXCL6, CXCL9, DNER, FGF19, HGF, IFNG, IL10, IL10RA, IL10RB, IL12B, IL13, IL17A, IL17C, IL18, IL2, IL20RA, IL22RA1, IL2RB, IL4, IL5, IL6, IL7, KITLG, LIF, LIFR, LTA, MMP10, NGF, NRTN, NTF3, OSM, S100A12, SIRT2, SLAMF1, SULT1A1, TGFA, TNF, TNFRSF11B, TNFRSF9, TNFSF10, TNFSF11, TNFSF12, TNFSF14, TSLP

Column: Table1.xlsx-Table_S2-Unnamed_3
Genes (91): ADA, ARTN, AXIN1, CASP8, CCL11, CCL13, CCL19, CCL2, CCL20, CCL23, CCL25, CCL28, CCL3, CCL4, CCL7, CCL8, CD244, CD274, CD40, CD5, CD6, CDCP1, CSF1, CST5, CX3CL1, CXCL1, CXCL10, CXCL11, CXCL5, CXCL6, CXCL8, CXCL9, DNER, EIF4EBP1, FGF19, FGF21, FGF23, FGF5, FLT3LG, GDNF, HGF, IFNG, IL10, IL10RA, IL10RB, IL12B, IL13, IL15RA, IL17A, IL17C, IL18, IL18R1, IL1A, IL2, IL20, IL20RA, IL22RA1, IL24, IL2RB, IL33, IL4, IL5, IL6, IL7, KITLG, LIF, LIFR, LTA, MMP1, MMP10, NGF, NRTN, NTF3, OSM, PLAU, S100A12, SIRT2, SLAMF1, STAMBP, SULT1A1, TGFA, TGFB1, TNF, TNFRSF11B, TNFRSF9, TNFSF10, TNFSF11, TNFSF12, TNFSF14, TSLP, VEGFA
